Paper: PMC13321388
Gene lists read by software from the paper's tables and supplementary files (Rummagene). Names were converted to human gene symbols, whatever the organism studied; row order is not kept.

Column: v1.xml-Table_2-Nearest_Gene
Genes (11): CDKN1A, WNT8A, ZFPM2, NEDD4L, BAG3, FLNC, SLC39A8, IGF1R, NPPB, POC1B, SYNPO2L

Column: v1.xml-Table_4-Gene
Genes (5): NPPB, CLCN6, CFAP92, RNF151, ARHGAP42
